Paper: PMC12006533
Source: Rummagene, which extracts columns of genes from supplementary tables. Genes are given as human symbols even where the study used another organism, and not in the table's order.

Column: 41419_2025_7640_MOESM2_ESM.docx-1-Name
Genes (6): HLA-A, HLA-C, IL1A, AZIN1, IL1B, HLA-B
